Gene lists read by software from the paper's tables and supplementary files (Rummagene). Names were converted to human gene symbols, whatever the organism studied; row order is not kept.

Genes (13): ALK TNFRSF8 CD7 CD4 FUT4 CD8A CD22 CD19 CD5 BCL6 MME CD34 CD99
Column: main.nxml--STAINS
Caption: grade T cell lymphoma & Diffuse B Cell Lymphoma is as shown in the **Table 1**  Showing the immune-histo-chemical stains used for high grade T cell lymphomas and Diffuse B cell lymphoma. The positive stains were indicated by the tick () and the negative stains as indicated by the cross (x)BCL6CD1aCD3CD4CD5CD7CD8CD10CD15CD19CD20CD22CD30CD34TdTCD79aCD99Ki67ALKIRF4/MUMI

Paper: PMC6289947
